Paper: PMC4345914
Source: Rummagene, which extracts columns of genes from supplementary tables. Genes are given as human symbols even where the study used another organism, and not in the table's order.

Column: fimmu-06-00083.nxml--Ligands_Sialic_acid_linkage_specificity
Caption: expressed can also modulate innate immune response in the host following TLR engagement (Table **3**)  Modulation of TLR function by Siglecs adapted from Ref. (95, 155, 156)TLR3, 4, 7, and 9HMGB1TLR4TLR9TLR2, 3, 4, and 9TLR4/CD14TLR2
Genes (9): TLR10, TLR2, TLR3, TLR4, TLR5, TLR6, TLR7, TLR8, TLR9
